Paper: PMC5378175 (part 1 of 7)
Source: Rummagene, which extracts columns of genes from supplementary tables. Genes are given as human symbols even where the study used another organism, and not in the table's order.

Column: supp_gr.198044.115_Supplemental_Table_S2.xls-Supplemental_Table_S3-Supplemental_Table_S3_Up-_and_down-_regulated_genes_between_each_two_adjacent_stages_in_individual_oocyte_embryo_samples
Caption: Supplemental Material
Genes (1382): ABCA5, ABCB10, ABCD3, ABHD3, ABL1, ACACA, ACBD3, ACOT1, ACSL3, ACTL6A, ACTR10, ACTR3B, ACVR1, ACVR1B, ADAM10, ADAR, ADD3, ADH5, ADO, ADPGK, AFDN, AGTPBP1, AKAP1, AKAP11, AKAP6, AKIP1, AKIRIN2, AKT1, AKTIP, ALDH18A1, ALDH9A1, AMD1, AMOT, ANKRD13C, ANKRD17, ANKRD26, ANKRD40, ANKRD54, ANO6, ANP32A, ANP32B, ANP32E, ANXA11, AP3D1, AP3S1, APC, APH1A, API5, APPL2, ARB2A, ARF4, ARFIP1, ARHGAP12, ARHGAP18, ARHGAP32, ARHGEF39, ARID1A, ARID4A, ARID4B, ARL1, ARL13B, ARL8B, ARMC8, ARPC2, ARV1, ASAP1, ASB8, ASF1B, ASH1L, ASPH, ASPM, ASXL2, ATAD2, ATAD5, ATF1, ATF2, ATL2, ATOSA, ATP11B, ATP13A3, ATP1A1, ATP1B1, ATP2B1, ATP2C2, ATP5F1C, ATP6V1H, ATRNL1, ATRX, ATXN2, ATXN7, AUH, AURKA, B4GALT1, B4GALT3, B4GALT5, BACC1, BACH1, BARD1, BAZ1A, BAZ1B, BCAS1, BCAT1, BCKDHB, BCL10, BCL2L13, BDP1, BECN1, BFAR, BICC1, BIRC2, BIRC6, BLCAP, BLTP1, BLTP3B, BMPR1A, BMPR2, BNIP1, BOD1, BOD1L1, BORA, BRCA1, BRCA2, BRD1, BRD2, BRD4, BRD7, BRDT, BRK1, BRPF1, BRWD3, BTBD10, BUB3, BUD13, BUD23, C1orf210, C1orf52, C2CD5, C5orf15, C5orf22, C6orf136, CALM1, CAMLG, CAPN1, CARMIL1, CASD1, CBFB, CBL, CBLL1, CBX2, CBX5, CCAR1, CCDC117, CCDC13, CCDC18, CCDC186, CCDC25, CCDC6, CCDC66, CCDC71L, CCDC77, CCDC82, CCDC88A, CCDC91, CCNA2, CCNB1, CCNE1, CCNG1, CCNG2, CCNI, CCNY, CCP110, CCSAP, CCSER2, CD2AP, CDC20, CDC25A, CDC26, CDC27, CDC40, CDC5L, CDCA2, CDCA8, CDK11B, CDK12, CDK2AP1, CDR2, CDYL, CEBPG, CEBPZ, CELF1, CENATAC, CENPC, CENPE, CENPK, CENPN, CEP120, CEP152, CEP295, CEP57, CEP78, CEP95, CEP97, CERS2, CETN3, CFAP97, CGGBP1, CHCHD2, CHD1, CHD4, CHD6, CHD7, CHEK1, CHERP, CHP1, CHST15, CHUK, CHURC1, CIAO2B, CIB1, CKS1B, CLCN3, CLDN12, CLIC4, CLINT1, CLOCK, CLPTM1L, CLSPN, CLSTN1, CMKLR2, CMPK1, CMTM4, CMTM6, CMTM7, CMTM8, CNBP, CNN3, CNOT6L, CNOT7, CNRIP1, CNST, CNTD1, CNTRL, COMMD2, COPA, COPS8, COQ10B, COQ6, CORO2A, CPAP, CPD, CPEB4, CPED1, CPLANE1, CPNE2, CPSF2, CPSF4, CREB3L2, CREBBP, CRK, CRKL, CRPPA, CRTAM, CRY1, CSDE1, CSNK1A1, CSNK1E, CSNK1G1, CSNK1G3, CSNK2A2, CSRP2, CTDSP2, CTDSPL2, CTNNA1, CTNND1, CTTN, CUL4A, CUL5, CUX1, CXCR2, CXorf38, CYRIB, DAAM1, DARS1, DAZAP2, DCAF12, DCAF4L2, DCAF5, DCAF6, DCAF7, DCDC2, DCLRE1A, DCLRE1B, DCP1A, DCP2, DCT, DCTD, DDB1, DDHD2, DDX10, DDX21, DDX46, DDX47, DDX55, DDX59, DDX60L, DEGS1, DEK, DENND1C, DENND4C, DENND5A, DEPDC7, DERA, DET1, DFFA, DHCR7, DICER1, DKC1, DLG1, DNA2, DNAAF2, DNAAF9, DNAJA1, DNAJB5, DNAJC19, DNAL4, DNMT3B, DONSON, DOP1A, DOP1B, DORIP1, DPF2, DPPA3, DPY30, DRC11, DROSHA, DSN1, DSTYK, DUSP18, DUSP22, DVL2, DYNC1LI2, DYNLT2B, E2F2, EDC4, EDEM1, EDRF1, EEF1E1, EEIG1, EFCAB14, EFNB2, EFR3A, EHMT1, EI24, EIF1, EIF1AX, EIF2A, EIF2AK1, EIF3E, EIF4A2, EIF4A3, EIF4E3, EIF4G2, EIF4G3, ELAPOR2, ELAVL1, ELK3, ELOVL3, ELOVL6, ENPP1, ENSA, ENTPD7, ENTR1, ENY2, EP300, EP400, EPC1, EPC2, EPN2, EPRS1, EPS15, EPSTI1, ERG28, ERI1, ERLIN1, ERMP1, ERP44, ERRFI1, ESYT2, ETFA, ETNK1, EVI5, EXOSC7, EXPH5, EXT1, FAM107B, FAM13B, FAM161A, FAM161B, FAM169A, FAM177A1, FAM199X, FAM220A, FAM222B, FAM24B, FAT1, FBXL17, FBXL3, FBXO30, FBXO33, FBXW2, FDFT1, FDX1, FGD6, FGF14, FKBP1A, FMN1, FMO3, FNDC3B, FOXO1, FOXO3, FRMD4B, FRMD6, FUBP3, FYN, FYTTD1, FZD4, FZD6, GABARAPL2, GABPB1, GAL, GALNT3, GATAD2B, GCC2, GCH1, GINS3, GINS4, GLCCI1, GLE1, GLG1, GMCL1, GMFB, GMNN, GNA12, GNA13, GNAI1, GNB1, GOLGA4, GOLGA5, GOLGA7, GOLPH3, GOLT1B, GORASP2, GOSR1, GPATCH1, GPATCH8, GRHL1, GRN, GTF2A2, GTF2E1, GTF2H1, GUCD1, H2AX, H3-3B, HACL1, HASPIN, HAUS4, HDAC3, HDGF, HEATR1, HECTD1, HELZ, HERC2, HERPUD2, HIBADH, HILPDA, HINT1, HIVEP1, HJURP, HMG20A, HMGB3, HMGCR, HMGCS1, HMGXB4, HNRNPA1, HNRNPC, HNRNPF, HNRNPK, HNRNPR, HNRNPU, HNRNPUL1, HOOK1, HOXA7, HOXD8, HPS5, HSP90B1, HYLS1, IARS2, IBTK, ICA1, IDE, IDS, IER3IP1, IFRD1, IGF2BP3, IGFBP5, IGSF11, IL4, ILF3, ILKAP, ING3, INPP5E, INPP5F, INTS10, INTS12, INTS8, IPMK, IPO8, IQGAP1, IQGAP2, IRAG2, ISOC1, ITCH, ITGAE, ITGAV, ITGB1, ITPRID2, ITSN1, ITSN2, JARID2, KANK2, KANSL2, KAT6A, KAT6B, KBTBD4, KBTBD6, KCNJ6, KCTD13, KCTD3, KCTD5, KDM1A, KDM3A, KDM5A, KDM7A, KHDRBS1, KIAA1958, KIAA2013, KIDINS220, KIF15, KIF20B, KIF23, KIF3A, KIF5B, KLF11, KLF5, KLHDC2, KLHL18, KLHL20, KLHL28, KLHL7, KMT2E, KNCN, KNL1, KPNA3, KPNA6, KRR1, KRT222, KRT23, KTN1, L2HGDH, LAMP1, LAMP2, LARP1B, LARP4B, LARP7, LCA5, LCLAT1, LCOR, LDLRAD3, LEAP2, LEF1, LIMA1, LIN52, LIPA, LMAN1, LMAN2, LMBRD1, LMNB2, LMTK2, LNPK, LPAR3, LPGAT1, LRCH3, LRIG3, LRRC1, LRRC40, LRRC42, LRRC8B, LRRC8D, LRRFIP1, LRRN1, LSM14A, LTV1, LUC7L3, LYN, MACO1, MAD2L1, MAFG, MAGED1, MAGOH, MAL2, MANF, MAP1LC3B, MAP1LC3B2, MAP2K1, MAP3K4, MAP4, MAP4K4, MAP4K5, MAP6, MAP9, MAPK4, MAPK6, MAPRE1, MBD2, MBD4, MCM10, MCM3AP, MCOLN2, ME2, MED13, MED14, MED20, MED30, MED6, MELK, MEST, METAP2, METTL21A, METTL22, METTL25B, METTL9, MFN1, MGST3, MIMS2, MINPP1, MIS18A, MKNK1, MLF2, MLLT10, MMD, MMS22L, MMUT, MOB1A, MORC3, MPDZ, MPG, MPP7, MRE11, MRPL3, MRPL43, MSH2, MSH6, MSL2, MSL3, MSMO1, MTA3, MTDH, MTF1, MTF2, MTMR9, MTPAP, MTPN, MXD1, MYDGF, MYLIP, MYO1B, MYO6, MYO9A, MYOF, MYPOP, MYSM1, N4BP2, NAA15, NAA20, NAA35, NADK, NAF1, NAP1L1, NBEAL1, NCAPD2, NCAPG, NCAPG2, NCBP3, NCKAP1, NCOA1, NCOA2, NCOA3, NCOA6, NCOR1, NDC1, NDFIP1, NDUFB6, NDUFC2, NECAP2, NEK1, NEK7, NELFA, NELFCD, NEMF, NEMP1, NETO2, NF1, NFATC3, NFE2L3, NFKBIA, NFRKB, NFU1, NFYB, NGDN, NHLRC3, NIPA2, NIPBL, NMD3, NOP16, NOP58, NOTCH1, NPC1, NPC2, NPEPPS, NPL, NPM1, NPTN, NR2C1, NRAS, NRG4, NSD2, NSUN2, NT5DC1, NTAQ1, NUCB2, NUCKS1, NUDCD2, NUF2, NUP107, NUP160, NUP35, NUP37, NUP42, NUP58, NUP88, NUP98, NUS1, OARD1, ODC1, OFD1, OIP5, OPA1, ORMDL1, OSBPL1A, OSBPL3, OSR2, OTUD1, OTUD3, OXNAD1, OXSR1, PA2G4, PABIR2, PABPC1, PABPC3, PABPC4, PAK2, PALB2, PALLD, PAN3, PAPOLA, PAPSS1, PARD6G, PARP12, PARP16, PARPBP, PATL1, PAXIP1, PBK, PCBP1, PCBP2, PCGF1, PCGF6, PCLO, PCMTD1, PCNP, PCP4L1, PDE7A, PDGFRL, PDIA3, PDK1, PDLIM1, PDPR, PEF1, PEX26, PEX3, PFDN4, PGAP1, PGCKA1, PGM2L1, PHC2, PHF1, PHF3, PHF5A, PHF6, PHOSPHO2, PHTF1, PI4KB, PIAS1, PIAS4, PIGA, PIGF, PIGV, PIK3CA, PIM1, PIM3, PIP5K1A, PITHD1, PLIN2, PLOD2, PM20D2, PNISR, PNN, PNPLA8, POFUT4, POGZ, POLA1, POLB, POLR1F, POLR1H, POLR2C, POLR2K, POLR3GL, POT1, POU2F1, POU5F1, PPFIA1, PPHLN1, PPIG, PPIH, PPIL4, PPIP5K2, PPM1A, PPM1B, PPP1CC, PPP1R12A, PPP1R14C, PPP2R5C, PPP4R2, PPP6C, PPT2, PPTC7, PPWD1, PRDM6, PRDX3, PRDX6, PRELID2, PRIMPOL, PRKAA1, PRKAR2A, PRMT1, PROSER1, PRPF38B, PRRC1, PRRC2C, PSAP, PSD3, PSIP1, PSMA2, PSMA5, PSMD1, PSMD11, PSMD9, PSPC1, PTEN, PTGES3, PTMA, PTP4A2, PTPN13, PTTG1, PTTG1IP, PUM1, PUS7, PWP1, PXDC1, PXK, PXYLP1, QKI, RAB14, RAB15, RAB18, RAB28, RAB29, RAB3GAP1, RAB5A, RAB6A, RAB8B, RABGAP1, RABGGTB, RAC1, RAD21, RAD23A, RAD51AP1, RAD54L2, RALA, RALGPS2, RAP1A, RAP1B, RAP2A, RAP2C, RASSF8, RB1CC1, RBBP5, RBBP7, RBM17, RBM18, RBM25, RBM26, RBM27, RBM3, RBM38, RBM41, RBM46, RBM4B, RBMS1, RBMX2, RBPJ, RC3H1, RCAN1, RCC2, RCOR3, RDX, RESF1, REV1, REXO2, RFC3, RFESD, RFFL, RFWD3, RHOBTB3, RHPN2, RIF1, RINT1, RIOK1, RIOK2, RIOK3, RLF, RMC1, RMND5A, RNF10, RNF111, RNF114, RNF13, RNF138, RNF170, RNF34, RNF38, RNFT1, RNPC3, RO60, RPA3, RPGR, RPIA, RPL10, RPL23A, RPL27, RPL29, RPL30, RPL5, RPLP1, RPN2, RPP14, RPRD1A, RPRD2, RPS13, RPS14, RPS2, RPS21, RPS23, RPS28, RPS29, RPS3, RPS3A, RPS4X, RPS6KA5, RRAS2, RRM2B, RSF1, RTN4, RTRAF, RUMY1, RUNX1T1, RWDD4, SAFB2, SAMD4B, SAP30, SART3, SASS6, SAV1, SBNO1, SC5D, SCAF11, SCAF8, SCMH1, SCOC, SCYL2, SDAD1, SDCBP, SDCCAG8, SEC13, SEC14L1, SEC23IP, SEC24A, SEC61A1, SEC61B, SEC62, SEC63, SECISBP2, SECISBP2L, SELENOI, SEPTIN10, SEPTIN11, SERBP1, SERINC1, SERINC3, SERINC5, SERP1, SESN3, SESTD1, SETD3, SETD5, SETX, SF3A3, SF3B1, SF3B2, SF3B6, SFMBT1, SFPQ, SFSWAP, SGO1, SGO2, SH3BGRL2, SH3KBP1, SHCBP1, SIAH2, SIK1, SIM1, SIN3A, SINHCAF, SIVA1, SKAP2, SKP2, SLAIN2, SLC11A2, SLC16A1, SLC19A2, SLC25A30, SLC25A31, SLC25A36, SLC25A5, SLC2A12, SLC30A4, SLC30A7, SLC31A1, SLC33A1, SLC35A1, SLC35D1, SLC36A1, SLC49A4, SLC4A7, SLC71A1, SLC71A2, SLC9D1, SLU7, SMAD2, SMAGP, SMARCA5, SMARCC1, SMARCD1, SMC2, SMC3, SMC4, SMC6, SMG1, SMKR1, SMNDC1, SNAPIN, SNRPB2, SNRPF, SNX13, SNX14, SNX16, SNX25, SNX27, SOAT1, SOCS7, SOHLH2, SP2, SPAG7, SPAST, SPATA2, SPATA22, SPCS2, SPIN1, SPINDOC, SPOP, SPRTN, SREK1, SRI, SRP72, SRPK1, SRSF10, SRSF11, SRSF4, SRSF6, SRSF7, SSB, SSBP3, SSRP1, STAG1, STARD3NL, STK24, STK3, STK38, STK4, STOML2, STRAP, STRBP, STX12, STX16, STX17, STX3, STX7, SUB1, SUMO1, SUMO2, SUN1, SUPT20H, SUPV3L1, SWAP70, SYAP1, SYNCRIP, SYNE2, SYTL2, TAB2, TADA1, TADA2B, TAF1, TAF12, TAF3, TALDO1, TAOK1, TAOK3, TASOR, TAT, TAX1BP1, TBC1D22B, TBC1D23, TBC1D31, TBPL1, TCAF1, TCAIM, TCERG1, TCOF1, TDRD6, TDRP, TEAD1, TENT2, TENT4A, TENT4B, TES, TET2, TET3, TEX2, TFDP1, TFG, TGIF2LX, THOC2, THOC3, THOC6, THUMPD1, THUMPD3, TIAL1, TIFA, TIGAR, TIMCC, TIMM21, TIMM9, TIPARP, TJP1, TLCD4, TLK2, TM2D1, TM2D3, TM9SF2, TMCC1, TMCO1, TMEM109, TMEM128, TMEM131L, TMEM167B, TMEM169, TMEM216, TMEM245, TMEM248, TMEM41A, TMEM50B, TMEM59, TMEM60, TMEM69, TMEM70, TMEM87A, TMSB4X, TNPO1, TNPO2, TNPO3, TNRC6B, TOGARAM1, TOMM6, TOMM7, TOP1, TOP2A, TOP2B, TOPORS, TPD52, TPD52L2, TPM4, TPP2, TPR, TPT1, TRAFD1, TRAK2, TRAPPC8, TRIM33, TRIM60, TRIM71, TRIM77, TRIM8, TRIP11, TRIP13, TRMT112, TRMT6, TSC22D2, TSG101, TSNAX, TSPAN5, TSTD2, TTC14, TTC3, TTF1, TTF2, TTK, TUSC2, TXLNG, TXNDC11, U2SURP, UBE2C, UBE2D2, UBE2D3, UBE2E1, UBE2G1, UBE2G2, UBE2H, UBE2I, UBE2L3, UBE2N, UBE2Q2, UBE2R2, UBE2T, UBE3A, UBFD1, UBIAD1, UBR5, UBXN4, UBXN7, UFM1, UHMK1, UHRF1, UHRF2, UNG, UQCRC2, USB1, USP1, USP10, USP14, USP16, USP24, USP25, USP39, USP44, USP45, USP47, USP7, USP8, VAMP7, VIRMA, VKORC1L1, VPS13A, VPS13D, VPS35, WAPL, WASF1, WASF2, WASF3, WASHC4, WASL, WBP4, WDR26, WIPF2, WTAP, WWC2, XPOT, XPR1, XRN1, XRN2, YAP1, YIPF5, YLPM1, YME1L1, YPEL5, YWHAB, YWHAQ, ZBED11, ZBTB2, ZBTB22, ZBTB35, ZBTB44, ZBTB49, ZC2HC1A, ZC3H13, ZC3H15, ZC3H18, ZC3H7A, ZCCHC14, ZCCHC3, ZCCHC7, ZCCHC8, ZCRB1, ZDHHC6, ZDHHC7, ZFAND5, ZFAND6, ZHX1, ZMPSTE24, ZMYM2, ZMYM5, ZMYND11, ZNF106, ZNF146, ZNF148, ZNF17, ZNF195, ZNF202, ZNF211, ZNF236, ZNF256, ZNF277, ZNF280B, ZNF280C, ZNF281, ZNF286A, ZNF292, ZNF395, ZNF451, ZNF461, ZNF513, ZNF598, ZNF620, ZNF638, ZNF652, ZNF682, ZNF706, ZNF76, ZNF770, ZNHIT3, ZRANB2, ZSWIM7, ZWILCH

Column: supp_gr.198044.115_Supplemental_Table_S2.xls-Supplemental_Table_S3-Unnamed_1
Caption: Supplemental Material
Genes (1467): AAAS, AAK1, AAR2, AARS1, AATF, ABCA7, ABCC10, ABCD1, ABCF3, ABHD1, ABHD12, ABHD17A, ABLIM1, ACAA1, ACAD9, ACADS, ACADVL, ACBD4, ACO2, ACOT4, ACOT7, ACOT8, ACSL6, ACTG1, ACTMAP, ACTN3, ACTR1A, ACTR1B, ADAD2, ADAM11, ADAMTSL2, ADAP1, ADCK1, ADCK2, ADCY5, ADCY9, ADGRG1, ADI1, ADPRS, AGFG2, AGGF1, AGTRAP, AIFM2, AKNA, AKR1A1, AKR1B1, AKR7A2, AKT1S1, ALDH2, ALDH3B2, ALDH4A1, ALDOA, ALG3, ALKBH5, AMBRA1, AMZ1, ANAPC2, ANAPC7, ANKFY1, ANO7, ANXA9, AP1B1, AP1M1, AP2A1, AP2S1, AP3B2, APBA1, APBA2, APBA3, APOO, APRT, ARAF, ARAP1, ARFGAP2, ARG2, ARHGAP1, ARHGAP27, ARHGAP39, ARHGAP44, ARHGAP6, ARHGDIA, ARHGEF18, ARID3B, ARID5A, ARL2, ARMC7, ARPC4, ARRB2, ARRDC1, ARRDC2, ASAP2, ASAP3, ASB6, ASGR2, ASTL, ASXL1, ATF4, ATG4B, ATG9A, ATN1, ATP13A1, ATP13A2, ATP1A3, ATP2A3, ATP5F1A, ATP5PB, ATP6V0B, ATP6V0C, ATP6V0D1, ATP6V0E2, ATP6V1E1, ATP6V1F, ATPAF2, ATRIP, AUP1, AURKAIP1, AVPI1, AXIN1, B3GNT3, B3GNT9, B4GALT2, B4GALT4, BAG6, BAP1, BCKDHA, BCKDK, BCL2L1, BCL2L12, BCL6B, BCL9, BCR, BCS1L, BDH1, BIRC5, BLOC1S1, BLVRA, BLVRB, BOK, BOLA1, BORCS5, BPIFB2, BRAT1, BRF2, BRMS1, BRPF3, BSCL2, BSG, BTBD18, BUD31, BYSL, C11orf24, C16orf96, C19orf25, C19orf47, C1orf122, C1orf174, C1orf50, C1orf74, C2CD2L, C2orf81, C6orf89, CABYR, CACNA1H, CACNB1, CACNG5, CAD, CALM3, CALR, CAMSAP3, CAMTA2, CAPN10, CARM1, CASKIN2, CBX8, CC2D1A, CC2D1B, CCAR2, CCDC137, CCDC159, CCDC167, CCDC22, CCDC24, CCDC3, CCDC69, CCDC87, CCDC97, CCM2, CCNF, CCNJ, CCNL2, CCT2, CD151, CD276, CD2BP2, CD320, CD6, CD72, CDC25B, CDC37, CDC42, CDC42BPG, CDC42EP4, CDCA5, CDIPT, CDK5, CDX2, CELSR3, CENPM, CENPT, CEP250, CEP68, CERCAM, CHID1, CHKB, CHPF, CHRNE, CHTF18, CHTF8, CHTOP, CIAO1, CIMAP1D, CKB, CLDN19, CLPB, CLPTM1, CLTA, CLTB, CLTCL1, CNOT1, CNP, COA3, COA7, COASY, COG1, COG4, COG8, COL1A1, COL6A3, COMMD7, COMMD9, COMT, COPE, COPS5, COPS6, COQ8B, CORO7, COX14, COX4I1, COXFA4L3, CPLANE2, CPSF1, CPTP, CRACR2B, CRAT, CREB3L1, CREG1, CROCC, CRTC1, CRTC3, CSDC2, CSF1R, CSNK1G2, CSRNP2, CSRP1, CSTB, CSTF1, CTC1, CTNNB1, CTNS, CTSA, CTSB, CTSD, CUTA, CYB561D1, CYB561D2, CYB5R3, CYBC1, CYC1, CYFIP1, CYP2R1, CYP2S1, CYREN, CYTH2, DAB2IP, DAD1, DAGLB, DAND5, DAP3, DAPK3, DBNL, DCAF11, DCP1B, DCTN1, DCTN2, DCTN5, DCTPP1, DCXR, DDB2, DDX11, DDX23, DDX39B, DDX49, DDX56, DEDD, DEDD2, DEGS2, DELE1, DENND2B, DERL2, DERL3, DESI1, DEXI, DGCR6, DGCR8, DGKD, DGKZ, DHDDS, DHPS, DHX34, DHX37, DHX58, DIABLO, DIP2A, DLEC1, DLGAP4, DLL3, DLST, DMAC2, DMAP1, DNAH2, DNAJA4, DNAJB1, DNAJB2, DNAJC11, DNAJC14, DNAJC16, DNPEP, DOLK, DPCD, DPH2, DPM2, DRC4, DRD2, DRG2, DRP2, DTYMK, DVL1, DVL3, DYNC2I2, DYNLRB1, E4F1, ECHS1, ECI1, ECSIT, EDC3, EEF2, EEFSEC, EFTUD2, EGLN2, EGR1, EHD1, EHD2, EHMT2, EIF1AD, EIF2B4, EIF3B, EIF3F, EIF5A, EIF6, ELAC2, ELFN2, ELL3, ELMO2, ELOF1, ELOVL1, ELP6, ENGASE, ENHO, ENO1, ENTREP1, EPB42, EPHX1, EPN1, ERAL1, ERCC2, ERI3, ESS2, ESYT3, ETNK1, ETV4, EVI5L, EXO5, EXOC7, EXOSC1, EXTL3, F2, F3, F8A1, FAAH, FAAP100, FABP3, FADD, FAH, FAM110A, FAM117B, FAM168A, FAM174C, FAM180B, FAM234A, FAM3A, FAM53A, FAM78A, FAM89B, FARP1, FARP2, FARSA, FASN, FASTKD5, FBLN7, FBP1, FBRS, FBXL14, FBXO10, FBXO2, FBXO7, FBXW5, FBXW9, FCHSD1, FDX2, FDXR, FGF6, FH, FIZ1, FKBPL, FLNA, FLOT1, FLOT2, FNDC4, FOXH1, FOXM1, FOXP4, FOXR1, FPGS, FRMPD1, FSD1, FTH1, FUCA2, FURIN, FXN, FXR2, FZR1, G6PC3, G6PD, GAB2, GABARAP, GADD45GIP1, GAK, GALK1, GAPDH, GATD3, GBA2, GBF1, GBX2, GCDH, GCHFR, GDI1, GDI2, GDPD5, GEMIN4, GFER, GGA1, GHITM, GIGYF1, GINS2, GIPC1, GIT1, GJA4, GLMP, GLP2R, GLRX, GLRX3, GMPPA, GMPPB, GMPR, GMPR2, GNA11, GNAS, GNL3, GORASP1, GOT2, GPAA1, GPAT2, GPAT4, GPC1, GPI, GPKOW, GPN1, GPN2, GPR108, GPR137, GPR156, GPRC5C, GPS1, GPS2, GPT2, GPX1, GRAMD1A, GRAMD1B, GRB10, GREB1L, GRHPR, GRK6, GRWD1, GSE1, GSK3A, GSK3B, GSS, GSTZ1, GTF2E2, GTF2F1, GTF3C1, GTF3C2, GTF3C5, GYG1, GYS1, H1-4, H2AC4, HABP4, HADH, HADHA, HAPSTR1, HARS1, HAUS7, HAX1, HCFC1, HDDC2, HDGFL1, HDGFL2, HDHD3, HELZ2, HES2, HEXIM2, HGH1, HGS, HID1, HIF1AN, HINT2, HIP1R, HIPK4, HMGA1, HMGCL, HMGN2, HOMEZ, HOXD9, HPS4, HROB, HSF1, HSF4, HSPB6, HSPBP1, HTR5A, HUWE1, HYAL2, HYAL3, ICAM3, ICMT, IDH2, IFFO1, IFT140, IGFALS, IGFBPL1, IGSF9B, IKBKG, IL18BP, IL34, ILRUN, INPP5J, INPP5K, INTS1, IPO13, IPPK, IQCE, IQGAP3, IQSEC1, IRF2BP1, ISOC2, ISYNA1, ITGA3, ITGAL, ITGB1BP1, IZUMO1R, JAM3, JMJD7, JMJD8, JPT1, JTB, KANSL3, KAT7, KCNAB2, KCNK13, KCNK16, KCNK9, KCTD10, KCTD11, KCTD17, KDM6B, KIAA0513, KIAA1671, KIF18B, KIF21B, KIF3C, KIZ, KLC3, KLHDC4, KLHL11, KLHL17, KLHL26, KLHL30, KLHL36, KPNA2, KXD1, LAD1, LAMB3, LANCL2, LCMT1, LDLRAP1, LDOC1, LEMD2, LENG8, LETM1, LETMD1, LGALS8, LHFPL4, LIMK1, LIN37, LIPT2, LMBR1L, LMTK1, LOXL2, LOXL3, LOXL4, LPCAT4, LRATD2, LRCH4, LRPAP1, LRRC14, LRRC27, LRRC45, LRRC46, LRRC4B, LRRC59, LRRC8A, LSM10, LSM4, LUC7L, LY6E, LYPD5, LYSET, LZTR1, LZTS2, MAD2L2, MADD, MAEA, MAF1, MAN2B2, MAN2C1, MAP1S, MAP3K11, MAP3K15, MAPK12, MAPK7, MAPK8IP2, MAPK8IP3, MAPKAPK2, MARCHF2, MARK4, MAST1, MAST2, MATK, MAU2, MB21D2, MBD6, MCAT, MCHR1, MCM3, MCM4, MCM5, MCM7, MCRIP1, MCRIP2, MEA1, MED12, MED16, MED22, MED24, MEPCE, METTL23, METTL26, MFAP4, MFSD12, MGAT4B, MIB2, MICAL2, MICALL1, MINDY1, MLLT6, MLST8, MLYCD, MMP15, MMS19, MOB2, MOCS1, MON1A, MORC2, MORN2, MPC1, MPC2, MPDU1, MPIG6B, MPV17L2, MRM3, MRPL10, MRPL15, MRPL2, MRPL37, MRPL38, MRPL40, MRPL41, MRPL46, MRPL55, MRPL9, MRPS11, MRPS12, MRPS18B, MRPS2, MRPS25, MRPS26, MRPS34, MRTFA, MS4A10, MSMP, MST1R, MTFP1, MTFR1L, MTFR2, MTG1, MTG2, MTOR, MUL1, MUS81, MVK, MVP, MX1, MXD4, MYBBP1A, MYBL2, MYL10, MYO18B, MYO19, MYO9B, MYOM2, NADSYN1, NAPA, NARF, NAXD, NCK2, NCKIPSD, NCOR2, NDEL1, NDOR1, NDST1, NDST2, NDUFA10, NDUFAF3, NDUFB10, NDUFB11, NDUFB7, NDUFS8, NDUFV1, NECTIN1, NEFH, NELFB, NEURL1, NFIL3, NHERF1, NHP2, NISCH, NLGN2, NLRP5, NLRP7, NME1, NME4, NOC2L, NOC4L, NOL12, NOP53, NPAS1, NPDC1, NPEPL1, NPHP4, NQO2, NR1H3, NR2C2AP, NRBP1, NSDHL, NSMF, NSUN5, NT5DC2, NT5M, NTHL1, NUAK2, NUBP2, NUDCD3, NUDT14, NUP188, NUP205, NXN, NXT1, OCEL1, OGDHL, OPA3, OPLAH, OPN4, OPRL1, ORAI1, OSBPL7, OSCP1, OSER1, OTOA, OTUB1, P2RX4, PABIR1, PABPC1L, PACS2, PAF1, PAFAH1B3, PAGR1, PAIP2, PANK2, PANK4, PANX2, PAPLN, PAQR7, PARVB, PCBP3, PCED1A, PCGF3, PCIF1, PCNX3, PCYT2, PDHA1, PDK2, PDLIM2, PDLIM7, PDXP, PDZD11, PEDS1, PEMT, PER1, PES1, PEX11B, PGM3, PGP, PGPEP1, PGS1, PHB1, PHB2, PHC1, PHETA1, PHF12, PHF8, PHKA2, PHLDB1, PHLDB3, PHOSPHO1, PHPT1, PHRF1, PI4K2A, PI4KA, PICK1, PIGC, PIK3CD, PIK3R2, PINK1, PIP4P1, PIP5K1C, PISD, PITX1, PKD1, PKIG, PKM, PLA2G15, PLA2G6, PLAGL2, PLCD3, PLCG1, PLEKHG5, PLEKHH3, PLEKHM1, PLK1, PLPP7, PLSCR3, PLTP, PMEL, PMF1, PNLDC1, PNPLA6, PNPO, POC1A, POLA2, POLD2, POLE, POLL, POLR1B, POLR3D, POM121C, POMGNT1, POMGNT2, POMT1, POP4, POU2AF2, PPCDC, PPDPF, PPEF1, PPIF, PPM1D, PPM1G, PPOX, PPP1R11, PPP1R12C, PPP1R13B, PPP1R16A, PPP1R2, PPP2R2D, PPP2R5D, PPRC1, PRAF2, PRDX2, PRDX5, PREB, PRELID1, PRG2, PRKAG1, PRKCSH, PRKCZ, PRKD2, PRLHR, PRMT2IP, PRMT5, PROCR, PRPF19, PRPF8, PRPSAP1, PRR5, PRRC2A, PRRC2B, PRSS1, PSENEN, PSKH1, PSMB1, PSMB7, PSMC5, PSMD13, PSMD4, PSMD8, PSME1, PSMF1, PTBP1, PTBP2, PTBP3, PTDSS2, PTGDR2, PTGES2, PTPN18, PTPN23, PTPN9, PTPRA, PTPRH, PUF60, PWP2, PYGB, PYGL, PYGM, PYGO2, R3HCC1L, RAB11B, RAB1B, RAB24, RAB3A, RAB40C, RAB4B, RAB5C, RAB6B, RABAC1, RABEP2, RABGGTA, RAC2, RAD51, RAI14, RALY, RANGAP1, RAP1GAP, RAPGEF1, RASA4, RASGRP2, RBAK, RBM15B, RBPMS2, RDH13, RECQL4, RECQL5, REEP2, REEP4, RELA, RETREG2, RETREG3, REXO4, RFNG, RFX1, RFX2, RFXANK, RGS14, RGS19, RHBDD2, RHBDF2, RHOC, RHOD, RHOG, RIBC1, RIC8A, RIMKLA, RIN1, RING1, RIPK1, RITA1, RMND5B, RNASEH2C, RNASEK, RNF122, RNF123, RNF208, RNF31, RNH1, ROGDI, RPL12, RPL13, RPL8, RPP40, RPS2, RPS6KA1, RPUSD1, RPUSD2, RPUSD4, RRBP1, RREB1, RTCB, RTF2, RTL10, RTN2, RUBCN, RUNDC1, RUSF1, SAMM50, SAP130, SARDH, SARS2, SART1, SBF1, SBNO2, SCAMP2, SCAMP3, SCAP, SCLY, SCO2, SCRN2, SCYL1, SDF2, SDF4, SDHA, SDR42E1, SEC24C, SELENOO, SEMA4F, SENP3, SERPING1, SERTAD1, SETD6, SF1, SFR1, SGSM2, SGSM3, SGTA, SH2D5, SH3BP2, SH3D19, SH3GL2, SH3GLB2, SHARPIN, SHC1, SHD, SHFL, SHKBP1, SHROOM2, SHROOM3, SIK2, SIN3B, SIRPA, SIRT2, SIRT6, SKIC2, SLA2, SLC10A3, SLC12A6, SLC15A3, SLC16A13, SLC19A1, SLC1A4, SLC1A5, SLC25A1, SLC25A10, SLC25A11, SLC25A17, SLC25A26, SLC25A39, SLC25A4, SLC26A6, SLC27A1, SLC27A4, SLC29A3, SLC33A2, SLC35C1, SLC35H1, SLC38A8, SLC39A1, SLC39A3, SLC41A1, SLC43A3, SLC48A1, SLC4A2, SLC4A3, SLC52A2, SLC5A6, SLC61A1, SLC68A1, SLC7A5, SMAD3, SMARCA4, SMG5, SMG6, SMG9, SMIM1, SMIM12, SMIM7, SMOX, SMPD1, SMPD3, SMYD5, SNAI3, SNAPC2, SNPH, SNRPA, SNTA1, SNX1, SNX17, SNX21, SNX8, SORBS3, SPATA33, SPDYC, SPHK2, SPOUT1, SPPL2B, SPR, SPRED2, SPRYD3, SPSB3, SQSTM1, SRA1, SRCAP, SRF, SRPRA, SRRM2, SRRT, SRSF2, SSU72, ST3GAL4, STAG3, STARD10, STK11, STK16, STK40, STRADA, STRN4, STX10, STX4, STX5, SUPT4H1, SUPT5H, SUPT6H, SUPT7L, SURF1, SURF2, SURF4, SYCE1, SYMPK, SYN2, SYNGR2, SYNGR3, SYNPO, TACO1, TAF1C, TANGO2, TARBP2, TATDN2, TBC1D10B, TBC1D13, TBC1D2, TBL2, TCF19, TCF3, TCL1B, TCTN1, TECR, TEDC2, TELO2, TENT5B, TERF2IP, TERT, TESC, TESK1, TESK2, TEX12, TEX261, TEX264, TFAP4, TFE3, TFIP11, TFPT, TGM7, THAP11, THAP4, THAP7, THAP8, THEM6, THEMIS2, TICAM1, TIMM13, TIMM22, TIMM44, TK1, TKT, TLE2, TLE6, TM7SF2, TMC6, TMED1, TMED3, TMEM115, TMEM127, TMEM140, TMEM143, TMEM150B, TMEM160, TMEM175, TMEM177, TMEM184B, TMEM187, TMEM198, TMEM201, TMEM214, TMEM219, TMEM222, TMEM230, TMEM234, TMEM259, TMEM39B, TMEM54, TMEM63A, TMEM63B, TMEM63C, TMEM8B, TMEM9, TMEM94, TMUB1, TMX4, TNIP1, TNIP2, TNK1, TOM1, TOM1L2, TOMM22, TOMM40, TOP3B, TP53I11, TP53INP2, TPBG, TPBGL, TPGS2, TRAIP, TRAP1, TRAPPC12, TRAPPC14, TRAPPC6B, TRIM29, TRIM3, TRIM39, TRIM44, TRIM45, TRIR, TRMU, TRPC4AP, TRPM5, TRPT1, TRPV6, TSC2, TSEN34, TTC12, TTC21A, TTC31, TTC4, TTC9, TTC9C, TTI2, TTLL12, TTLL4, TTYH2, TUBA4A, TUBGCP2, TUFM, TXNL4A, TYK2, TYMS, TYRO3, U2AF2, UBALD1, UBAP1, UBE2A, UBE2J2, UBE2S, UBE3B, UBL7, UBOX5, UBQLN4, UBTD1, UBXN1, UBXN6, UCHL1, UFC1, UMPS, UNC13B, UNK, UQCC3, UQCRC1, URGCP, UROD, UROS, USP17L8, USP2, USP20, USP35, USP5, USP9X, UTP11, UXT, VAMP8, VARS1, VARS2, VAT1, VDAC1, VDAC3, VMAC, VPS11, VPS16, VPS26B, VPS28, VPS33A, VPS4A, VPS51, VPS52, VWF, WARS1, WBP1L, WBP2, WDR1, WDR13, WDR25, WDR3, WDR54, WDR74, WDTC1, WFS1, WIZ, WSB2, WWP2, XAB2, XPO5, XPO6, XTBD1, YBX2, YDJC, YIF1A, YIF1B, YIPF1, YJU2, YJU2B, YKT6, ZACN, ZAP70, ZAR1, ZBTB17, ZBTB37, ZBTB45, ZBTB9, ZC3H10, ZC3H4, ZFPL1, ZFPM1, ZGPAT, ZMIZ2, ZMYND19, ZNF132, ZNF133, ZNF134, ZNF16, ZNF18, ZNF239, ZNF266, ZNF276, ZNF28, ZNF282, ZNF296, ZNF319, ZNF32, ZNF324, ZNF337, ZNF408, ZNF410, ZNF414, ZNF416, ZNF496, ZNF541, ZNF547, ZNF574, ZNF581, ZNF584, ZNF592, ZNF593, ZNF622, ZNF653, ZNF668, ZNF687, ZNF691, ZNF692, ZNF768, ZNF77, ZNF778, ZNF786, ZNF787, ZNF8, ZNF841, ZNRF3, ZPR1, ZSCAN22, ZSCAN29, ZSWIM4, ZSWIM8, ZYX

Column: supp_gr.198044.115_Supplemental_Table_S2.xls-Supplemental_Table_S3-Unnamed_2
Caption: Supplemental Material
Genes (563): AAAS, AAR2, AARS1, AARS2, ABCF3, ABITRAM, ACO2, ACP2, ACTR8, ADAM12, ADAMTSL3, ADAT1, ADCY3, ADGRG1, ADPRM, AEN, AGK, AHCYL2, AIFM1, AIP, AK2, AKR1C1, ALDH2, ALDOA, ANAPC7, ANKMY2, ANO10, AP2B1, AP4B1, AQP4, ARG2, ARHGAP21, ARHGEF1, ARHGEF9, ARID5A, ARPC3, ATF4, ATF7IP, ATG5, ATP5IF1, ATP5MG, ATP5PB, ATP5PD, ATP6V0A4, ATP6V1E1, AVEN, BABAM1, BAG1, BAIAP2L1, BBS1, BCAP31, BDH2, BICRAL, BLOC1S2, BLVRA, BLZF1, BOLA3, BORCS5, BRAP, BRD8, BRF2, BRIX1, BTRC, BUB1, C19orf38, C1orf174, C22orf23, C22orf39, C5orf63, C7orf25, CA11, CALCOCO2, CAPRIN1, CBX8, CCDC127, CCNH, CD37, CDC23, CDK1, CDK5RAP2, CENPP, CENPU, CFAP298, CFAP95, CHAF1B, CHIC2, CHST4, CIAO2A, CINP, CISD2, CLASP1, CLEC16A, CLK4, CLPX, CNNM2, COA1, COG4, COMMD9, COPS3, COPS5, CORO1C, COTL1, COX10, COX14, COX20, CPPED1, CPSF3, CRLF3, CRYZL1, CS, CSNK1D, CSNK2A1, CTDSP1, CTNNA2, CTNNB1, CTNNBL1, CWF19L2, CYP20A1, CYP2C8, CYREN, CZIB, DAP3, DBI, DCAF4, DDX19B, DDX23, DDX41, DDX50, DEDD, DGLUCY, DHODH, DHPS, DHRS7B, DHX15, DIS3L2, DLGAP4, DMTF1, DNAJB13, DNAJC8, DRC4, DRG1, DTD1, DUSP12, DYNC1I2, DYNC2LI1, ECHS1, ECI2, ECRG4, EEF1A1, EFNA1, EFTUD2, EIF2B2, EIF2D, EIF3H, EIF3M, EIPR1, EMC2, EMC3, ENO1, ENTREP1, EPHA2, ERCC6L2, ERGIC3, ESD, ESR1, ETFDH, EWSR1, EXO1, EXOSC10, EXOSC8, FADS2, FAM149B1, FAM156B, FAM32A, FAM76A, FARS2, FASTKD3, FBXO10, FBXO38, FBXO47, FEM1B, FKBP4, FLAD1, FRG1, FTO, FUS, FUT8, G6PD, GAB3, GDI2, GGPS1, GGT1, GHITM, GIN1, GLMN, GLRX, GMPS, GOLGA7, GOLM1, GON7, GPATCH3, GPI, GPKOW, GPN1, GPN2, GPR108, GPRC5A, GPS2, GRHL2, GRHPR, GRID2, GRPR, GTF2H2, GTF2H5, GTF3C6, GTSF1, HADH, HADHB, HAGH, HAUS1, HAUS8, HDAC5, HDC, HHLA1, HNF4A, HOOK2, HSCB, HSPD1, HUS1, ID1, IDH2, IER5, IK, IL1R2, IL5RA, ILF2, IMP4, ISCU, JPH3, KARS1, KATNAL2, KCTD21, KDF1, KIAA1614, KIF2C, KIFC1, KLHDC4, KMT5C, KPNA2, KRT18, LAS1L, LCMT1, LCP1, LDHC, LETM1, LIMS2, LIN37, LIPT1, LMAN2L, LOXL4, LRRC59, LSM3, LYPD6B, LYPLA2, MACROH2A1, MAD1L1, MAD2L1BP, MAPKAPK3, MAT2A, MBD3L5, MDH1, MED29, MED8, MEF2D, MEPCE, MFAP3L, MICU1, MLH1, MLKL, MORC2, MPV17L2, MRFAP1, MRFAP1L1, MRPL16, MRPL22, MRPL58, MRPL9, MRPS15, MRPS18C, MRPS22, MRPS9, MST1, MTFR1L, MTFR2, MTHFR, MTMR12, MTO1, MTRF1, MYO18B, NAA60, NDUFA12, NDUFA2, NDUFA9, NDUFS5, NELFE, NFS1, NGDN, NGEF, NGRN, NOB1, NR1H3, NR2C1, NRN1, NSDHL, NSFL1C, NSMCE1, NTAN1, NTPCR, NUBP1, NUDT9, NUP133, NUP50, NXF1, ODF2, OLFM1, ORC3, ORC5, OSER1, OST4, OXSM, PACSIN2, PAFAH1B2, PAIP2, PANK4, PARP2, PCCB, PDCD10, PDCD5, PDZK1, PEX11B, PEX16, PFKM, PGBD1, PHF23, PIGC, PIK3CG, PLD3, PLEKHA7, PLXNA4, PMF1, POLA2, POLI, POLR1E, POLR3C, POLR3D, POP4, POU2F3, PPFIA3, PPFIBP2, PPIC, PPIF, PPM1G, PPP2R1B, PPP2R2D, PPRC1, PQBP1, PRAMEF10, PRC1, PRDX6, PRKD2, PRPF18, PRPSAP1, PSEN1, PSMA3, PSMC5, PSMD6, PTBP1, PTCD2, PTER, PTPRG, PTRH2, PTS, PYM1, R3HCC1, RAD52, RAD54L, RANGAP1, RARS1, RASGEF1C, RASGRF2, RBBP4, RBFA, REC114, RFC4, RFPL4B, RFX5, RLIM, RNF113A, RNF214, RNF5, RPA2, RPL14, RPL17, RPL34, RPUSD4, RRP36, RTCB, RTF2, SACK1A, SAP30BP, SAR1B, SCNN1G, SDF2, SELENOF, SENP8, SEPTIN8, SETDB1, SF1, SGF29, SH3BP4, SH3GL2, SHMT1, SIRT4, SKIC3, SLC25A32, SLC29A1, SLC30A1, SLC35B1, SLC41A2, SLC8B1, SMAP2, SMARCAL1, SMCR8, SMIM13, SMIM20, SMN2, SNRNP35, SNRPA1, SNRPC, SNTB1, SNU13, SNX1, SPATA7, SPON1, SPTBN1, SRP14, SRP68, SRPRA, SRSF1, SSBP1, STAT5A, STAU1, STK17A, STK26, STN1, STX18, STXBP5L, SUCLG1, SULF2, SUPT4H1, SUPT5H, SUPT6H, SUPT7L, SVOP, SYF2, TACC3, TAF9, TBL2, TCEANC2, TCTN3, TDP1, TDRD7, TEAD4, TEKT5, THAP11, THYN1, TIMM22, TIMM44, TINF2, TK1, TM9SF4, TMC2, TMEM165, TMEM232, TMEM74, TMPRSS4, TMTC4, TNKS, TOM1L1, TRIM21, TRIM49B, TRPT1, TRUB2, TSN, TTC1, TTC27, TTC4, TXNDC12, TXNDC9, UBE2J1, UBL7, UIMC1, UNC5C, UQCRC1, URM1, USP32, UTP4, VAC14, VAMP8, VARS1, VAV2, VDAC3, VIM, WASHC3, WDR25, WDR36, WDR37, WDR46, WDR5, WDR53, WDR74, WRAP53, XRCC5, XRCC6, YARS2, YBX1, YJU2B, YWHAE, ZBTB17, ZBTB26, ZDHHC15, ZDHHC3, ZKSCAN5, ZMYM4, ZNF143, ZNF16, ZNF19, ZNF222, ZNF23, ZNF234, ZNF235, ZNF266, ZNF274, ZNF285, ZNF3, ZNF358, ZNF394, ZNF410, ZNF565, ZNF571, ZNF575, ZNF610, ZNF611, ZNF662, ZNF677, ZNF691, ZNF71, ZNF77, ZNF823, ZNF846, ZPR1, ZSCAN29, ZSCAN9

Column: supp_gr.198044.115_Supplemental_Table_S2.xls-Supplemental_Table_S3-Unnamed_3
Caption: Supplemental Material
Genes (42): ABT1, ADGRL3, BTBD1, C1D, CITED2, FAM184A, GDF15, H2AZ1, ID2, ID3, IL1B, IL4, INTU, KHDC1, KHDC1L, KLF17, LEUTX, LY6G6C, MBD3L5, OMA1, PLK2, PRAMEF10, PRAMEF11, PRAMEF12, PRAMEF2, PRAMEF20, RAB17, RFPL4B, RRN3, SGK1, SRSF3, SRSF8, TMLHE, TRIM49B, TSC22D3, UBTFL1, UTP6, ZFAND1, ZNF280A, ZNF441, ZSCAN4, ZSCAN5A

Column: supp_gr.198044.115_Supplemental_Table_S2.xls-Supplemental_Table_S3-Unnamed_4
Caption: Supplemental Material
Genes (53): ADAT1, ALDOC, ARMC5, BIK, C17orf100, C8orf33, CERS5, CIDEB, DLK2, DNAAF3, DSEL, EBNA1BP2, EOMES, GPATCH3, GTPBP3, H2AZ1, H2AZ2, HNRNPAB, HPDL, ID1, ITGA2B, KBTBD8, KPNA1, MAGEA4, MALSU1, MAP3K7, MED26, MYC, PIF1, PIMREG, PJA1, POLR1C, PRR23A, PRR23C, QNG1, RBM8A, RPL29, RPS21, RPS27A, S100A6, SLC2A3, SMDT1, SRRM1, TMED5, TMEM92, TMSB10, TRPM4, TSLIG3C, TUBB, TUBB2B, UQCR10, ZFYVE1, ZFYVE19
